Paper: PMC11237133
Source: Rummagene, which extracts columns of genes from supplementary tables. Genes are given as human symbols even where the study used another organism, and not in the table's order.

Column: 41467_2024_48496_MOESM8_ESM.xlsx-cluster1_components-ID
Genes (64): RPF1, PPAN, ISG20L2, EXOSC1, EXOSC6, RBM28, GRWD1, WDR18, DNTTIP2, WDR74, PELP1, RRP1, NAT10, EXOSC7, SURF6, SENP3, MPHOSPH6, PUM3, ZNF593, MDN1, RRP1B, NOP2, UTP23, GNL1, GNL3L, NOP10, GTPBP4, EXOSC4, NOL9, PWP1, EXOSC2, RTCA, RRP15, PAK1IP1, ESF1, DIS3, EXOSC5, SDAD1, EXOSC10, NOP9, BCCIP, MAK16, NSUN6, EXOSC3, CEBPZ, RRP12, NLE1, EXOSC8, ZNF622, NOP16, TEX10, KRI1, NMD3, LAS1L, GNL2, NOLC1, EXOSC9, NOP53, TSR2, NOC2L, FTSJ3, NOL10, LSG1, LYAR

Column: 41467_2024_48496_MOESM8_ESM.xlsx-cluster2_componenets-ID
Genes (77): RPL7A, RPS6, RPL23A, RPL10, RPL7L1, RPS17, RPL35A, RPS29, RPS27, RPL36A, RPS7, RPS27L, RPL7, RPS9, RPS4X, RPLP2, RPL4, RPL34, EIF6, RPL26, RPS21, RPL18, RPL37A, RPL13, RPS11, RPL3, RPS19, RPL22L1, RPS8, RPL6, RPL36, RPS23, RPL17, RPS10, RPL13A, RPL31, RPL32, RPL10A, RPL21, RPS2, RPL12, DOCK4, RPS24, RPL26L1, RPS20, RPS14, RPL8, RPS3A, RPL29, RPLP0, RPS15A, RPL15, RPL27A, RPS12, RPL30, RPL28, RPL22, RPL14, RPS13, RSRC1, RPSA, RPL18A, RPS5, RPL5, RPS25, RPS18, RPL11, RPL38, RPL23, RPL27, RPS28, RPS16, RPL19, RPL24, RPS26, RPLP1, RPS15

Column: 41467_2024_48496_MOESM8_ESM.xlsx-cluster3_componenets-ID
Genes (66): LSM6, SRSF3, DDX23, NUDT21, SRSF10, DDX46, LSM2, DDX5, DHX15, CASC3, SNRPD1, NCBP2, PTBP1, DHX16, HNRNPA1, HNRNPC, HNRNPK, SRSF9, LSM3, TRA2B, DDX39A, HNRNPU, SNRNP70, DHX38, LSM7, RBM8A, PRPF19, ELAVL1, HNRNPM, MTREX, HNRNPA2B1, HNRNPF, DDX39B, PABPN1, EIF4A3, U2AF2, SNRPB, HNRNPH1, SNRPE, SNRPD3, ALYREF, SNRPF, PCBP1, SRSF6, SRSF1, SNRPA1, PRPF31, RNPS1, SNRPD2, RBMX, HNRNPL, SNRPB2, LSM4, DDX42, YBX1, DHX9, SNU13, HNRNPA0, UPF3B, HNRNPD, SRSF7, EFTUD2, HNRNPR, MAGOHB, PCBP2, SNRPA

Column: 41467_2024_48496_MOESM9_ESM.xlsx-cluster4_all_componenets-Gene
Genes (9): PLOD1, CRTAP, PLOD2, PLOD3, P4HA2, COLGALT1, P3H3, P3H1, P3H2

Column: 41467_2024_48496_MOESM9_ESM.xlsx-cluster5_all_componenets-Gene
Genes (14): GTF2F1, POLR2F, POLR2B, POLR2A, POLR2E, POLR2I, POLR2J, POLR2K, POLR2H, POLR2G, POLR2D, GTF2F2, POLR2C, POLR2L

Column: 41467_2024_48496_MOESM9_ESM.xlsx-cluster6_all_componenets-ID
Genes (8): NHLRC2, F8, TOR4A, PCYOX1L, MAGED2, TEX264, GTPBP2, SERPING1

Column: 41467_2024_48496_MOESM12_ESM.xlsx-Jain_Coresonly-Unnamed_2
Genes (139): PCBP1, BAZ1B, LMNA, SNRNP200, HP1BP3, MACROH2A2, DHX15, SUGP2, SRRM2, IGF2BP2, SAFB, H3-3B, CRYAB, ILF3, IMPDH2, BCLAF1, ACIN1, DDX3X, NUP214, MACROH2A1, DDX21, HNRNPH2, H1-0, MYO1C, XRCC6, DSTN, HNRNPA1, MOV10, G3BP2, FNDC3B, TSLIG3A, TRIM25, HNRNPL, RTCB, EIF4A3, HNRNPA0, BAG2, PABPC4, TRIM56, HNRNPA3, TAF15, IGF2BP1, CBX3, ZC3H7A, RALY, FXR1, SF3B2, RPS14, SLTM, IMMT, RBMS2, MAGED1, SMARCA5, SMC3, LMNB1, UBAP2L, YWHAZ, HNRNPH3, NXF1, NUP210, HNRNPD, FEN1, FAM120A, NONO, ILF2, RPL14, EFTUD2, YBX3, TUBB, CAPRIN1, DDX1, COIL, HNRNPH1, ZC3H7B, PCBP2, RBMX, NOP56, RNF214, PRPF6, RPS8, CKAP4, HSPA1A, ATXN2L, SF3B3, NUMA1, HSPB1, DHX9, ELAVL1, SLC25A5, FBL, USP10, PABPC1, STAU2, FLNA, SYNCRIP, EDC4, HSPA8, KRT18, RRBP1, DDX17, ADAR, HNRNPUL1, RTRAF, ATXN2, IGF2BP3, HNRNPC, ZNF638, TUBB4B, ATAD2, UPF1, MKI67, FLNC, FUBP3, PARP1, MATR3, DDX47, DCP1A, PFN2, SRRM1, SRSF10, TARDBP, PLEC, FTSJ3, POM121, PSPC1, HNRNPR, RPL4, LUZP1, PGAM5, FUS, DHX30, NUP62, H2AC6, RBM14, PTBP1, PRPF8, NUP93, DDX5, NUFIP2

Column: 41467_2024_48496_MOESM14_ESM.xlsx-Sheet1-Unnamed_1
Genes (200): SUB1, UTP6, COIL, ANKRD1, EIF6, TOP2B, RPL23A, SRP14, DDX27, TBL3, DIMT1, NIFK, GTPBP4, MALT1, NHP2, MOB2, KNOP1, KHDRBS1, THYN1, DDX31, PPP1R10, TRA2A, NOLC1, C19orf53, ACTR10, CCDC127, DHX15, DDX10, CDCA8, RAE1, BOP1, CBX5, U2AF2, RRP1B, DDX39A, ZNF136, BIRC2, ETF1, SNU13, SRSF10, ZNF713, POLR1A, NSA2, RSL1D1, PSME3, TRIM52, ARAF, JAZF1, ZNF71, PTBP1, SUMO1, IMP3, NIP7, SRSF11, ZNF837, USP37, DDX18, RPL18A, METTL22, RBMX, LYAR, DDX56, PLRG1, NONO, SUMO2, EBNA1BP2, CDKN2A, NLE1, RPL13A, PWP2, PITX1, SUMO3, DDX21, POLR1E, CSNK1D, FAM32A, SMARCA5, ADARB2, RIOX1, URB1, MCM7, ZNF77, ABHD14B, RDM1, DDX47, DHX9, TMEM177, MAK16, EXOSC9, NOP58, SENP3, CMSS1, YY1AP1, FOXA1, ZNF668, FUS, BTBD10, RPL27, XPO1, SRSF1, SIRT7, KXD1, SURF6, NUCLEOLIN, UTP4, VGLL4, MUS81, RPL11, LLPH, NUP50, PES1, ZDHHC14, C12orf43, PPM1G, CDC5L, NUAK1, USP46, URB2, RRP1, POLR1F, TNFAIP1, CRIPT, TRIM28, NKRF, PPP1CC, BRIX1, POLR1H, MKI67, ZNF771, RPS13, ORC4, WDR45, TOP1, POP1, DDX24, L3MBTL3, NOP56, EEF1D, DKC1, ZNF571, MCM3, DDX50, PNO1, NPM1, AFF4, LIN28B, XRCC6, RPL5, RPL7, FBL, ZFP41, YBX2, PELO, CFAP97, DUSP11, ESRRA, RRP9, FADS3, INO80C, POLR1D, FOXL2NB, DDX17, RPL21, TIGD1, ETV6, GRWD1, NOP10, RBM4, POLR1C, DNTTIP2, HDHD3, HOXD9, IER5, GET3, UBTF, PRPF19, SMG6, TMA7, RBM14, SRFBP1, SELENBP1, DDX5, EXOSC10, MYBBP1A, TCOF1, SSB, BYSL, TPGS2, APEX2, PCNA, GAR1, DPH6, ZNF597, SNRPA1, RBM4B, EXOSC7, UBXN11, NOP2, TAF1C, ZXDC

Column: 41467_2024_48496_MOESM14_ESM.xlsx-Sheet1-Unnamed_2
Genes (196): SELENBP1, TMEM177, GRWD1, BIRC2, URB1, CSNK1D, ETV6, USP46, RPL13A, DDX56, IMP3, RSL1D1, CMSS1, UTP4, RDM1, NSA2, DDX39A, DDX24, ZNF71, DDX47, TRIM28, RBMX, ZNF571, SSB, MCM7, XRCC6, DKC1, SURF6, RRP1B, SUB1, EXOSC9, TRIM52, RPL5, GAR1, EEF1D, UTP6, RPL21, AFF4, NOP10, RPS13, RPL23A, NUAK1, DHX9, EIF6, VGLL4, TMA7, FOXA1, RRP1, YBX2, THYN1, MKI67, MALT1, COIL, PNO1, SRSF11, LIN28B, FBL, SMARCA5, RBM4, DDX21, USP37, NIP7, NOP56, PTBP1, YY1AP1, ZNF668, BTBD10, APEX2, BRIX1, U2AF2, TOP1, ABHD14B, ZNF713, DPH6, HDHD3, KXD1, BOP1, UBTF, PSME3, CDCA8, BYSL, RPL18A, DHX15, KHDRBS1, SRFBP1, ZDHHC14, NOP2, TAF1C, NOLC1, TOP2B, SRSF10, GTPBP4, EXOSC10, PELO, SUMO3, DNTTIP2, UBXN11, JAZF1, URB2, CDC5L, RRP9, RPL11, DDX18, DDX50, PWP2, PPM1G, PITX1, SNRPA1, CDKN2A, SRSF1, IER5, DIMT1, DDX27, FAM32A, ANKRD1, ZNF597, C12orf43, TIGD1, POLR1D, PCNA, TPGS2, MAK16, MUS81, TNFAIP1, DUSP11, PPP1R10, NHP2, ADARB2, TRA2A, PRPF19, SUMO2, SENP3, TBL3, ZNF136, NOP58, NPM1, SNU13, ZXDC, ZNF771, INO80C, PES1, CRIPT, ZNF837, MOB2, RAE1, RPL7, ORC4, RPL27, CFAP97, SUMO1, DDX10, KNOP1, ARAF, NUCLEOLIN, HOXD9, NLE1, EBNA1BP2, TCOF1, MCM3, DDX17, NKRF, DDX5, ZNF77, LYAR, ZFP41, FUS, NUP50, NONO, POLR1A, FADS3, FOXL2NB, EXOSC7, RBM14, CBX5, NIFK, RBM4B, DDX31, PPP1CC, XPO1, ETF1, POLR1E, ACTR10, L3MBTL3, WDR45, CCDC127, SMG6, PLRG1, ESRRA, METTL22, POLR1C, SIRT7, SRP14, C19orf53, MYBBP1A, POP1, LLPH

Column: 41467_2024_48496_MOESM16_ESM.xlsx-fig2b-Gene
Genes (893): NOSIP, PRRC2C, RNGTT, KCTD14, ZC3H15, THRAP3, SURF6, C8orf33, MFAP1, CWC27, CMTR1, NOP56, EIF2S3, THYN1, SRSF3, EBNA1BP2, RP9, RB1, RPS5, ORC2, MCTS1, SLTM, NOC4L, PPIG, CAPRIN1, TRIP4, RPL13A, P3H1, RPS23, PTMA, DAPK3, RPS13, CEBPZ, UPP1, EMC1, ABLIM1, ARVCF, EIF5A, FLOT1, BCLAF1, FADS2, UTP23, SPTAN1, HNRNPH1, FAM111A, HMGN1, TBL3, TPX2, POP1, NUSAP1, SRP14, ZNF638, SEC62, MCM5, MISP, RPS19BP1, TJP1, ACTR3, ADAR, KHDRBS1, DHX9, EP400, COPA, RNMT, DDX27, MATR3, EXOC4, DNAJB12, RPL34, MTMR1, HDAC3, RPS19, PREB, SHOC2, HS2ST1, BAIAP2, PARP2, CHTOP, KIF18A, EXOSC7, ZNF512, RPL22, SCARF2, GRWD1, CEP170, MYCBP2, PHLDB2, CCDC137, RACGAP1, UBQLN4, WDR74, RPLP1, METTL3, POLD1, CYFIP2, SEC24C, EXOC7, PCNP, PRPF6, RPL23A, SNRNP200, RPL30, RFC1, NHP2, COL12A1, RAB8A, CLASP1, MED12, RPS17, IST1, POLD2, DEK, ZNF207, ZNF609, CDK5RAP3, DNAJB4, RPL35A, SERBP1, HNRNPUL1, SMC3, TAF15, SCFD1, DDX47, CSRP2, STT3A, PRRC2A, DDX54, CC2D1A, GGCX, NOP14, TAF5L, DDX5, TRRAP, NSRP1, WDR55, RPS14, RRP12, SFPQ, PPFIA1, COIL, SUB1, CDC42EP4, FNDC3B, BMS1, CACYBP, POLR2H, FUBP1, FXR2, CD2BP2, PDCD11, MEPCE, GTPBP2, NUCLEOLIN, HMGA1, HSD17B11, FUT8, HNRNPL, TAF6L, NAV1, AHNAK2, PSMB1, CDKAL1, HNRNPF, DNAJC9, KIFC1, PDS5A, EIF4A3, SYNE1, PRPF4, INTS12, IFI16, ESCO2, PHF6, GTF2F2, RBMX, DYNC1I2, FTSJ3, SRSF2, RPL8, RAB5C, MAPKAP1, RPAP3, SENP1, CMAS, RPL29, RPL31, TECR, STAU1, CORO1B, LUC7L3, LRRC47, PLOD1, BTF3, PDAP1, HMMR, EEFSEC, CNBP, WDR3, MPP7, SNIP1, SMC4, SARNP, PRPF19, BUD31, DDX51, DDX43, EDF1, MED1, NAT10, GTF2F1, BUB3, ABI1, TRA2B, GAR1, DST, U2AF1, EIF3F, RPS24, WDR12, CAPN5, RETSAT, DNAJC10, PHF5A, GPATCH4, RPL17, CPSF6, DNAJC1, NCAPD3, HMGB3, MSH6, PWP1, RUVBL2, NOP9, RIF1, SRSF11, EXOSC9, DDX41, SRSF10, RPL11, RPL10A, DBN1, RPS16, CSNK1E, GTF2H1, DLG5, TATDN1, RPL19, MAGED2, MYBBP1A, HMGN2, HNRNPD, NONO, ILK, CAMSAP2, TCF25, PPIL2, FAM50A, MYOF, TRIM32, EHD2, RPL5, LYAR, NEMF, EDIL3, APOBEC3C, SBDS, SLAIN2, API5, NAP1L4, SMG9, DNAJA2, ARPC2, EWSR1, FAF2, PA2G4, VAPB, STX5, FRG1, KIN, ATP1B1, MACF1, SMG8, ALYREF, NEDD1, ZC2HC1A, CSNK1D, KIF23, YTHDF2, SRGAP2, TRIOBP, RPL15, RPS10, EXOSC8, RPS8, MYO5A, CUL3, FNBP4, EIF5, RING1, PURA, RSBN1L, SRPRB, RBM15, NCKAP1, RPL36, CLPTM1L, RFX5, VEZF1, AHNAK, TBL2, RBM25, EIF2S1, SGPL1, RPS15, ORC5, RRP7A, SF1, SEC22B, ARF5, POLR2E, TNS1, SF3B1, FARSA, SCD, ERLIN2, PPAN, RPL6, CTSZ, EIF4E, REPIN1, HNRNPK, RSRC2, ZGPAT, RAD50, KNOP1, FXR1, ZNF608, HNRNPA0, SRSF5, TRA2A, SBF1, PIP5K1A, SART1, TXLNA, MED13L, CDKN2AIP, OSBPL3, PAK1IP1, SRGAP1, ADD1, CBX8, DHCR7, PRPF3, RPS2, DKC1, CKAP5, DDOST, NUMB, ERLIN1, HNRNPLL, PRKDC, PKP2, AP2M1, GLYR1, SDF2L1, RAD21, KIF2C, NSUN5, TSLIG3B, STAG1, NPM1, DDX49, CCDC86, SEPTIN11, TSLIG2, WDR36, UTP3, DGAT1, MAGEB2, ABCF2, LTN1, EHD4, POLR1A, PPP1R12A, SCAF1, TAF2, GEMIN5, RPL22L1, COPB2, DPM1, RPL14, RCC2, EIF4G2, TCOF1, RPS11, LARP7, TERF2, SAMHD1, NFXL1, MYO18B, SSRP1, RPS9, PSIP1, CREBBP, RPA1, RTN3, UIMC1, PHLDB1, DNAJC8, CDC5L, NMT2, BCAS2, MAP4, NELFCD, EMC7, POLDIP3, UFL1, ERC1, IGF2BP2, AP1B1, TRIP12, UTRN, DTD1, CPSF7, RSBN1, CUTC, PSPC1, RPS26, PHF3, ADAM9, GNL3L, POLR1E, LIMA1, STMN1, DDX24, SPATS2L, SRSF6, CTNND1, RPN2, DDX10, PALLD, EIF4G1, USP39, NMNAT1, POLD3, DDX39A, MTDH, PTBP1, SRPK2, IQGAP1, DDX18, RPL21, HNRNPM, FBL, RPS4X, SNRPB, RRP36, CCDC102A, KPNA2, HSD17B4, IRS1, CDK9, DRG1, BZW2, MYO6, NELFE, BTAF1, PICALM, DNAJC3, ANLN, LBR, TSLIG3A, OARD1, DDX46, RPL13, SRP68, NAP1L1, DLG1, RRP1B, UPF1, SSR3, GOLT1B, SEPTIN7, POGLUT1, RPL24, SUPT16H, RPL10, GTF2H4, NFIC, METAP2, TXLNG, CLASP2, RBM4B, AP2A1, FBXL18, INTS3, LUC7L, RPL18A, SLC16A1, SRRM1, SMC1A, UTP20, LAMB3, SRSF4, CIT, TBC1D10A, TPI1, PTPN14, PRPF8, LPCAT1, MARCKSL1, MELK, CCDC59, ANP32B, EXOSC2, PRC1, NOLC1, MYH13, RPS7, SMARCC2, PDLIM7, MED23, RAN, URB1, FRMD6, RBM14, RPS15A, VAPA, NUCKS1, TMEM214, BAZ1B, PFKP, FARSB, CALD1, GPKOW, DDX52, HMGB1, DHX16, DDX39B, ANXA5, DTX3L, DNAJC21, NOC2L, NOL8, DNAJC2, RPL7L1, RBM28, SLX4IP, YBX1, EXOC5, MSN, FSD1, BYSL, MED13, NCAPG2, TOP1, STT3B, RPL7, HNRNPAB, DDX3X, RRP1, SNW1, CNN1, HSPA14, NOM1, EIF4H, ABHD12, MED31, ZRANB2, CDK12, LUC7L2, EIF2S2, RPL4, DHX29, RRP15, TPT1, IMPDH1, SND1, DHX33, MVP, AFF4, TSR1, HSD17B12, RASAL2, ABCF1, ILF2, SEPTIN2, SNRPA, SDAD1, ESF1, TOR1AIP1, WBP11, ARHGEF2, NSD2, HLTF, EXOSC6, RRP8, G3BP1, EIF4B, FRMPD3, RPS27, EDC3, TCERG1, OCIAD2, EEF1A1, RTCB, UBAP2L, MAP7D1, NOP58, DDX55, RPS6, CTNNBL1, RPL36A, RRP9, ZFR, METAP1, ARID4A, RBMX2, ERH, EMG1, KIF4B, SRP9, TPM3, HACD3, PES1, ELOVL1, BOP1, LLPH, TERF2IP, EIF1AX, G3BP2, ALKBH5, SMU1, TRIM25, OSBPL10, PELO, RDX, UBXN4, UPF2, SCAF11, EFTUD2, POP4, BUD13, DDX23, MAD1L1, PPIB, WASL, PLEC, ARHGDIA, PRPF40A, GTPBP4, RPL28, PAWR, RCC1, RBM27, MTA2, EIF2AK2, TRIP13, GPI, MKI67, AP2B1, RPL32, CAMK2D, ZNF622, MDC1, C1orf35, PRIM1, EML4, UPF3B, MPRIP, SLC39A7, FKBP3, PRPF31, IK, ASPH, CSNK2A1, RBM3, SPECC1L, EZR, SNRNP27, HDLBP, ARHGEF40, SERPINH1, FUS, GTF2H3, PGRMC2, TMED10, ACTL6A, HNRNPA1, RPL26, RBM39, RANBP1, PRKRIP1, ZC3H7A, MAGED1, RFC4, U2AF2, SUGP2, SMC6, RPL3, PTGES3, MOV10, UTP18, TK1, ST13, TOP2B, ARL6IP4, RPL27, TRIO, MYO1C, RAI14, NUMBL, DNTTIP2, CDC40, RRS1, RPS20, THAP11, ANAPC7, SMC2, TSPYL5, DDX17, PGAM1, EMSY, SRSF9, PAK4, KIF4A, RAB5B, CHD7, COBL, PURB, COL1A1, SEPTIN9, FMR1, NUDT21, ERCC3, SNRPB2, SHROOM3, SMCHD1, UBQLN2, CUL1, CCDC47, RBM10, TGFB2, ZC3H11A, CEP290, URB2, RPL12, EML3, TMEM33, HP1BP3, EMC2, EIF5B, U2SURP, SEC61A2, CALR, VASP, RPLP0, NEXN, RBM34, NIFK, DENR, NUFIP2, PHF10, FOXK1, NF1, NCAPG, RPLP2, RPL27A, XRCC1, TOP2A, SRSF1, TRIM26, SNX8, CDC42EP1, POLR1B, CUL4A, BAG2, CHLSN, KLHDC4, CCDC124, RFC3, CSRP1, KRI1, RAB1A, MYEF2, NUMA1, ARF4, PWP2, LANCL2, SMTN, PRKRA, ZC3HAV1, DNAJC13, CWF19L1, PRP4K, ZNF598, BRIX1, AP2A2, IMPDH2, EXOSC4, NDC80, ZC3H18, DDX50, PLK1, ALDH3A2, DDX56, SF3B3, SPATS2, ACOX1, PRPF38B, KTN1, PPIL4, EXOSC1, NOP2, MRTO4, LMF2, PARD3, RPL7A, MANF, TJP2, CHTF18, ZMPSTE24, MOGS, CLINT1, EIF2D, WDR48, LSM14B, DHCR24, RBM26, SLC25A17, RECQL, RPS3A, ERCC2, GIGYF2, DBNL, NUF2, EMD, RPL23, CCNK, DHX38, EIF2A, RRBP1, PLRG1, BAIAP2L1, GPX8, GLIPR2, SF3B2, HNRNPU, LUZP1, EXOSC10, FERMT2, DHX15, UPF3A, GNL3, RPS18, DBR1, SAMD9, S100A13, CYFIP1, CIRBP, SERF2, SNRNP70, SETX, DDRGK1, RPL18, CORO1C, CDC20, NXF1, DDB1, CAST, RSL1D1, STAU2, RFC2, XRCC6, PDIA5, VIM, INTS7, SEC61A1, PDS5B, SRP72, UBE2I, DNMT1, ETF1, PACSIN3, UBE2E3, NELFA, TMTC3, POLR1C, SRSF7, MYO1E, MAGT1, MPHOSPH6, RUVBL1

Column: 41467_2024_48496_MOESM16_ESM.xlsx-suppl_fig_1a-suppl
Genes (311): CREBBP, NSUN5, APOBEC3B, RPA3, NUP88, DDX27, VMA21, PPA1, RBM34, PPIB, RAB5C, RPL37A, ITGAV, PGRMC2, SFPQ, NUP153, PLOD1, PLEC, DNAJC9, PSMD6, DAD1, RAE1, PTGES3, ZC2HC1A, SNRPA1, RPL4, EIF4G1, BUB3, P3H1, RPL3, RPS19BP1, EIF2S2, RPLP1, DNAJC13, SRSF4, RFC1, ZRANB2, TRA2B, IST1, PRRC2A, RPL12, SUMO1, TRA2A, DHX9, ATXN2, THRAP3, G3BP1, SRSF2, CSNK1D, NXF1, MYBBP1A, CMPK1, RPL19, DHX29, RPL6, PTBP2, DDX19A, XRCC5, TBL2, HNRNPH3, ALYREF, APOBEC3C, WFS1, NONO, YBX1, RPS6, HNRNPC, ADAR, RPL10A, HNRNPAB, CNPY2, MAGED1, SRSF5, NUP98, RPS3A, PRPF19, RPL35A, SSR1, MKI67, PPP1R12A, NPM1, RPS23, LBR, RPLP0, PRKRA, SRSF3, ELAVL1, NUDT21, MOV10, RAI14, ZNF346, RPL30, OARD1, NDRG3, RPP38, MOGS, CRABP2, RPL23A, HDLBP, RAB5B, BRIX1, CDC5L, RPA2, RPS11, PHF5A, CNBP, TSLIG2, WBP11, MARCKSL1, QPCTL, HACD3, WDR82, PSMB6, MVP, MLEC, RPL13A, DDX47, RPS19, RPL27, KIF2C, DDT, EIF1AX, DTD1, LYAR, RAB7A, PA2G4, AKR7A2, RPL15, EIF4B, RPS4X, EIF4A3, SRSF6, DDX18, VAPB, EIF5B, RBM14, RPS20, SLC16A1, LUC7L2, NUP205, SEC24C, RPS10, STAU2, PAFAH2, HNRNPDL, RPS13, IMPDH1, HNRNPUL1, VAMP7, NIFK, RPS17, CAPRIN1, SRPRB, PHF6, PPP2R2A, NUP35, SMCHD1, RPL5, PDAP1, RBM8A, TXNL1, RPS16, ZC3HAV1, SNRPA, GLIPR2, SF3B2, SH3BGRL, CTSB, ETF1, EBNA1BP2, NUMA1, TJP2, UPF1, LUZP1, UBAP2L, RPS15, FBXO28, ABCF1, SF3B3, CPSF7, SF3B6, ANP32B, RPLP2, LUC7L, YLPM1, PUM1, RPL17, FKBP3, RPS9, SKP1, RPS5, HNRNPA2B1, NELFE, RPS7, AHNAK, RBMX, U2AF1, RPL10, RPL23, RPL8, PRKDC, VASP, RPL29, CEP170, PRKAR2A, DNAJB1, BCLAF1, EIF4H, DNAJB4, AHNAK2, TAX1BP3, NOP2, MSI2, HNRNPD, RCC1, CTSZ, RPS27, ANKRD17, RPS12, S100A13, HP1BP3, RPS2, HNRNPM, ZFR, NPC2, DOCK5, PTBP1, RPS15A, RUVBL1, PCNP, FKBP2, CYFIP1, HNRNPA0, MRTO4, RPL36, TCOF1, RPS24, RAP1A, NUP214, CELF1, NUP93, TOP1, CHLSN, RPL11, PCID2, CYFIP2, GIGYF2, PUM2, FXR2, MATR3, EDIL3, RPL22, DDX50, EIF4G2, PGAM1, DNAJA2, EIF4E, RPL34, NAT10, SRSF7, NUP54, ZFPL1, FAM50A, TMED9, RPL21, CKAP5, RPL24, RPL13, RPL18A, ATP1B1, VAPA, RPL7A, BCAS2, FXR1, PRRC2C, HNRNPF, RPL22L1, CDK9, MORF4L1, RPL32, UBE2I, HNRNPH1, TRRAP, RPS8, RPL38, RTCB, QKI, ERH, ELAVL2, FAM120A, RPP30, DHCR7, RBM3, PSMB1, SRSF1, RPL26, DAZAP1, CIRBP, FMR1, SPTAN1, NOLC1, BTF3, VAMP3, MYO1C, EIF1, RAB14, SRSF9, HNRNPA1, PRRC2B, SRP14, RPS14
